Paper: PMC6905564
Gene lists read by software from the paper's tables and supplementary files (Rummagene). Names were converted to human gene symbols, whatever the organism studied; row order is not kept.

Column: pone.0226212.s011.xlsx-MKO_NOMO_CNV_Expr-Gene
Caption: **S1 Table**  Combined analysis of genome and transcriptome data.(XLSX)  Click here for additional data file
Genes (982): ABCB8 ABCF2 ABHD11 ABHD17B ABTB1 ACAP2 ACER2 ACP3 ACTR3B ACTR3C ACTRT3 ADAM22 ADAM28 ADAM32 ADAM9 ADAMDEC1 ADCY2 ADHFE1 AGAP3 AGK AGPAT2 AGPAT5 AGTPBP1 AHCYL2 AHRR AJM1 AK3 AKAP9 AKR1B1 ALDH1A1 ALDH1B1 ALG1L2 ALKBH4 AMACR ANGPT1 ANK1 ANKH ANKIB1 ANKRD33B ANKRD55 ANKRD7 ANXA1 ANXA2R AOC1 AP1S1 AQP3 ARHGAP26 ARHGAP39 ARHGEF39 ARID3C ARMC1 ARMC10 ARPC1A ARPC1B ARRDC1 ASAP1 ASH2L ASIC3 ASNS ASPH ATG9B ATOSB ATP11B ATP13A3 ATP13A4 ATP5MF-PTCD1 ATP6V0D2 ATP6V0E2 ATP6V1C1 ATP6V1F ATP6V1H ATPSCKMT ATXN7L1 AUH AUTS2 B4GALT1 BAALC BAIAP2L1 BASP1 BAZ1B BCAP29 BCL6 BCL7B BDH1 BET1 BHLHA15 BHLHE22 BMP1 BNIP3L BOP1 BPGM BRAF BRCA2 BRD10 BRIX1 C3orf70 C3orf80 C5orf22 C5orf34 C8orf76 C9orf153 C9orf40 C9orf72 C9orf85 CA2 CA3 CA8 CAAP1 CACNA1B CACNA2D1 CALN1 CALU CAMK2D CAMSAP1 CARD6 CASD1 CATSPERQ CAV1 CBLL1 CCDC107 CCDC127 CCDC136 CCDC146 CCDC171 CCDC50 CCL28 CCNL1 CCT5 CCZ1B CD36 CD72 CD86 CDC37L1 CDCA2 CDHR3 CDK14 CDK20 CDK5 CDK6 CDKN2A CDX2 CEP19 CEP41 CEP63 CEP70 CEP72 CHCHD3 CHCHD6 CHCHD7 CHIC2 CHMP4C CHMP5 CHPF2 CHRAC1 CHRD CHST2 CIMIP2A CIMIP2B CKS2 CLCN1 CLDN12 CLDN15 CLDN23 CLDN3 CLDN4 CLEC5A CLIP2 CLPTM1L CLSTN2 CLU CMBL CNOT4 CNOT7 CNTFR CNTLN CNTNAP3 COL14A1 COL4A2 COPB2 COPG1 CPED1 CPLANE1 CPNE4 CPSF1 CPSF4 CREB3 CREB3L2 CREB5 CRISPLD1 CROT CRYGN CRYL1 CSGALNACT1 CTSB CUL1 CUX1 CYP51A1 CYP7B1 CYREN CYRIB DAB2 DAP DBF4 DBR1 DCAF10 DCAF12 DCSTAMP DCTN6 DECR1 DEFA4 DEFB1 DENND4C DEPTOR DGKG DGKH DHX36 DIPK1B DIPK2A DLC1 DLD DLX6 DMRT1 DMTF1 DMTN DNAAF11 DNAH11 DNAJB5 DNAJB6 DNAJC2 DNAJC21 DNAJC30 DNAJC5B DNLZ DOCK4 DOK2 DRC9 DROSHA DTX2 DUSP4 DVL3 DYNC1I1 DYNC2I1 DZIP1L E2F5 EBAG9 ECE2 ECT2 EEFSEC EFCAB12 EFCC1 EGR3 EHHADH EIF4H EIF5A2 ELAPOR2 ELN ELOVL6 ELP3 EN2 ENHO ENPP2 ENTPD4 ENTPD8 EPHA1 EPHB1 EPHB3 EPHB4 EPHB6 EPHX2 EPPK1 ERLIN2 ERMP1 ESCO2 ESRP1 ESYT3 ETV5 EXD3 EXOC3 EXOC4 EXOSC3 EXT1 EXTL3 EYA1 EZH2 FAIM FAM110B FAM131A FAM131B FAM133B FAM135B FAM167A FAM185A FAM3C FAM86B1 FAM86B2 FANCG FARP1 FASTK FASTKD3 FBXL13 FBXL6 FBXO10 FBXO24 FBXO25 FBXO32 FBXO4 FBXO43 FBXW5 FDFT1 FGF17 FGL2 FHIP2B FIS1 FLNC FLT1 FLT3 FNTA FOCAD FOXD4L3 FOXH1 FOXL2 FOXP2 FRY FSBP FUT7 FXN FYB1 FYTTD1 FZD1 FZD3 FZD6 FZD9 GADD45G GAL3ST4 GALT GARIN1A GAS1 GATA2 GATAD1 GCC1 GCNT1 GFRA2 GFUS GGH GIGYF1 GIMAP1 GIMAP2 GIMAP4 GIMAP5 GIMAP8 GINS4 GJA3 GJC3 GK5 GLI3 GLIPR2 GMPS GNA14 GNAI1 GNAQ GNB2 GNG11 GOLGA7 GOLIM4 GOLM1 GOLPH3 GP9 GPAA1 GPC2 GPC5 GPR160 GPT GRB10 GRHPR GRIN1 GRINA GSAP GSR GSTK1 GTF2I GTF2IRD1 GTF2IRD2 GTF2IRD2B GTPBP10 GYG1 HAUS6 HES1 HEY1 HGSNAT HILPDA HINT2 HIP1 HMGCS1 HNF4G HOOK3 HR HSPH1 IDNK IFRD1 IFT56 IFT80 IFT88 IGF2BP2 IGSF10 IL12A IL17D IL20RB IL7R IMMP2L IMPA1 IMPDH1 IQUB ISCA1 ISY1 JAK2 JPH1 JRK KANK1 KAT6A KCNH2 KCNK9 KCNQ3 KCP KHDRBS3 KIAA1549 KIF13B KIF24 KL KLF10 KLF9 KLHDC10 KLHL6 KLHL9 KLRG2 KMT2E KPNA4 KRABD3 KRIT1 KY LACTB2 LAMB1 LAMP3 LAPTM4B LAT2 LCN12 LEKR1 LEPROTL1 LETM2 LIMK1 LMBR1 LMBRD2 LMTK2 LONRF1 LOXL2 LPCAT1 LPL LPP LRATD2 LRCH3 LRGUK LRRC14 LRRC17 LRRC26 LRRC31 LRRC34 LRRCC1 LRRD1 LRWD1 LSMEM1 LUC7L2 LY6K LY96 LYN LYPLA1 LZTS1 MAFA MAGEF1 MAGI2 MAMDC4 MAP3K13 MAP4 MAP6D1 MARCHF6 MATN2 MB21D2 MBD4 MBLAC1 MBNL1 MCF2L2 MCM2 MCM7 MCMDC2 MDH2 MED10 MED12L MED30 METTL2B MFHAS1 MFN1 MFSD1 MGAM MGLL MISO1 MKLN1 MKRN1 MLF1 MLLT3 MLXIPL MNX1 MOB3B MOGAT3 MPHOSPH8 MRAS MRPL13 MRPL36 MRPS28 MRPS33 MSC MSL2 MSMP MSR1 MSRA MTAP MTBP MTDH MTMR12 MTMR7 MTRR MTSS1 MTUS1 MTUS2 MUC12 MYC MYNN MYO10 MYORG N4BP2L2 NAA35 NAALADL2 NACC2 NAMPT NAPEPLD NAT1 NCALD NCEH1 NCF1 NCK1 NCOA2 NDRG1 NDUFA5 NDUFB2 NDUFB5 NDUFB9 NFIB NFX1 NIPAL2 NIPBL NKX3-1 NME9 NMNAT3 NMRK1 NNT NOL6 NOM1 NOS3 NOTCH1 NOXA1 NPBWR1 NPDC1 NPM2 NPR2 NPR3 NRARP NRCAM NRG1 NSMF NSUN2 NSUN5 NUGGC NUP155 NUP205 NYAP1 OPLAH OR2AE1 ORAI2 ORC5 OSMR OSR2 OTULINL OXCT1 OXR1 P2RY1 P2RY13 PABIR1 PALLD PAN3 PARL PARP12 PAXIP1 PCOLCE PCOLCE2 PCSK5 PDCD10 PDCD1LG2 PDCD6 PDE4D PDE7A PDGFRL PDIA4 PDK4 PDP1 PDS5B PDZD2 PEBP4 PENK PEX1 PEX2 PEX5L PFN2 PHC3 PHF20L1 PHTF2 PHYHIP PI15 PIERCE1 PIGX PILRA PIP4P2 PIP5K1B PIWIL2 PLAA PLAG1 PLAT PLCH1 PLEC PLEKHA2 PLEKHF2 PLGRKT PLIN2 PLOD2 PLS1 PLXNA1 PLXNA4 PLXND1 PMPCB PNOC PNPLA7 PODXL PODXL2 POFUT3 POLB POLR1E POLR2J POLR2J2 POLR2J3 POM121 POM121C PON2 POP1 POR POT1 PPP1R2 PPP1R26 PPP1R3B PRKAA1 PRKAG2 PRKAR2B PRLR PRRT4 PRUNE2 PSAT1 PSCA PSMC2 PTGDS PTGER4 PTPN12 PTPRN2 PTX3 PURG PUS7 QNG1 RAB11FIP1 RAB2A RAB6B RAB7A RAD1 RAD21 RAI14 RANBP3L RANBP6 RAP2B RARRES1 RASA2 RASA4 RASA4B RASEF RASL11A RBM28 RBM33 RBM48 RBPMS RCL1 RDH10 RELN REPIN1 RFC2 RFX3 RGP1 RGS20 RHBDD2 RHEB RHO RHOBTB2 RHPN1 RICTOR RIMOC1 RIMS2 RINT1 RMDN1 RNF122 RNF139 RNF168 RNF170 RNF208 RNF38 RNF7 ROPN1L ROR2 RORB RPL21 RPL39L RPL7 RPN1 RPS6 RRAGA RRS1 RSBN1L RSPO2 RSRC1 RTP4 RUSC2 RXFP2 S1PR3 SACK1A SAMD9 SAMD9L SAP18 SCHIP1 SCRN1 SDC2 SDHA SEC62 SEMA3C SENP2 SERPINE1 SERPINI1 SERPINI2 SH2D4A SHB SHH SHOX2 SIAH2 SKIL SKP2 SLA SLC12A7 SLC12A9 SLC1A3 SLC25A13 SLC25A36 SLC25A37 SLC25A40 SLC25A51 SLC26A1 SLC26A4 SLC33A1 SLC33A2 SLC35B4 SLC37A3 SLC39A14 SLC46A3 SLC4A2 SLC51A SLC52A2 SLC7A2 SLC9A3 SLC9A9 SMARCA2 SMIM19 SMKR1 SMURF1 SNAPC3 SND1 SNTB1 SORBS3 SPACDR SPAG1 SPATA6L SPATC1 SPEF2 SPMIP6 SPSB4 SQLE SRD5A1 SRI SRPK2 SRRM3 SSBP1 SSR3 ST18 ST6GAL1 STAG3 STAR STARD13 STEAP1 STEAP4 STX1A STYXL1 SUB1 SUCNR1 SVOPL SYK SYPL1 TACC1 TARS1 TAS2R4 TAS2R5 TAS2R60 TBL2 TCEA1 TCF24 TENT4A TERF1 TESK1 TEX15 TF TFR2 TG TLE1 TLN1 TM4SF1 TM4SF19 TMCC1 TMEM120A TMEM130 TMEM139 TMEM140 TMEM141 TMEM168 TMEM176A TMEM176B TMEM209 TMEM243 TMEM60 TMEM64 TMEM65 TMEM67 TMEM71 TMEM74 TMEM8B TMUB1 TNFRSF10A TNFRSF10B TNFRSF10C TNFRSF10D TNFSF10 TNIK TNK2 TNPO3 TOMM5 TOP1MT TOPBP1 TOR4A TOX TP53INP1 TP63 TPD52 TPK1 TPM2 TPPP TPRG1 TPRN TPTE2 TRA2B TRAM1 TRAPPC9 TRIB1 TRIM35 TRIM59 TRIO TRIP6 TRIQK TRPC1 TRPS1 TRPV6 TSNARE1 TSPAN12 TSPAN33 TSPYL5 TTC33 TTC39B TUBB4B TYRP1 TYW1B U2SURP UBAC1 UBE2H UBE2W UBE3C UBN2 UBQLN1 UBXN2B UBXN7 UGT3A2 UHRF2 UNC13B USPL1 UTP23 VCP VEPH1 VLDLR VPS13A VPS13B VPS37D VPS8 VXN WDR49 WDR70 WDR86 WRN XKR5 XRCC2 XRN1 XXYLT1 YWHAG YWHAZ ZAN ZAR1L ZBTB10 ZBTB35 ZBTB38 ZBTB5 ZC2HC1A ZC3HAV1L ZC3HC1 ZCCHC7 ZCWPW1 ZDHHC19 ZDHHC2 ZDHHC20 ZDHHC21 ZFR ZIC2 ZKSCAN1 ZMAT3 ZNF212 ZNF277 ZNF282 ZNF34 ZNF394 ZNF395 ZNF398 ZNF425 ZNF572 ZNF596 ZNF622 ZNF655 ZNF696 ZNF7 ZNF703 ZNF704 ZNF746 ZNF775 ZNF777 ZNF783 ZNF786 ZNF789 ZNF800 ZNG1F ZNHIT1 ZP3 ZSCAN21

Column: pone.0226212.s011.xlsx-MKO_NOMO_CNV_Expr-Ensembl_gene_id
Caption: **S1 Table**  Combined analysis of genome and transcriptome data.(XLSX)  Click here for additional data file
Genes (982): ABCB8 ABCF2 ABHD11 ABHD17B ABTB1 ACAP2 ACER2 ACP3 ACTR3B ACTR3C ACTRT3 ADAM22 ADAM28 ADAM32 ADAM9 ADAMDEC1 ADCY2 ADHFE1 AGAP3 AGK AGPAT2 AGPAT5 AGTPBP1 AHCYL2 AHRR AJM1 AK3 AKAP9 AKR1B1 ALDH1A1 ALDH1B1 ALG1L2 ALKBH4 AMACR ANGPT1 ANK1 ANKH ANKIB1 ANKRD33B ANKRD55 ANKRD7 ANXA1 ANXA2R AOC1 AP1S1 AQP3 ARHGAP26 ARHGAP39 ARHGEF39 ARID3C ARMC1 ARMC10 ARPC1A ARPC1B ARRDC1 ASAP1 ASH2L ASIC3 ASNS ASPH ATG9B ATOSB ATP11B ATP13A3 ATP13A4 ATP5MF-PTCD1 ATP6V0D2 ATP6V0E2 ATP6V1C1 ATP6V1F ATP6V1H ATPSCKMT ATXN7L1 AUH AUTS2 B4GALT1 BAALC BAIAP2L1 BASP1 BAZ1B BCAP29 BCL6 BCL7B BDH1 BET1 BHLHA15 BHLHE22 BMP1 BNIP3L BOP1 BPGM BRAF BRCA2 BRD10 BRIX1 C3orf70 C3orf80 C5orf22 C5orf34 C8orf76 C9orf153 C9orf40 C9orf72 C9orf85 CA2 CA3 CA8 CAAP1 CACNA1B CACNA2D1 CALN1 CALU CAMK2D CAMSAP1 CARD6 CASD1 CATSPERQ CAV1 CBLL1 CCDC107 CCDC127 CCDC136 CCDC146 CCDC171 CCDC50 CCL28 CCN3 CCNL1 CCT5 CCZ1B CD36 CD72 CD86 CDC37L1 CDCA2 CDHR3 CDK14 CDK20 CDK5 CDK6 CDKN2A CDX2 CEP19 CEP41 CEP63 CEP70 CEP72 CHCHD3 CHCHD6 CHCHD7 CHIC2 CHMP4C CHMP5 CHPF2 CHRAC1 CHRD CHST2 CIMIP2A CIMIP2B CKS2 CLCN1 CLDN12 CLDN15 CLDN23 CLDN3 CLDN4 CLEC5A CLIP2 CLPTM1L CLSTN2 CLU CMBL CNOT4 CNOT7 CNTFR CNTLN CNTNAP3 COL14A1 COL4A2 COPB2 COPG1 CPED1 CPLANE1 CPNE4 CPSF1 CPSF4 CREB3 CREB3L2 CREB5 CRISPLD1 CROT CRYGN CRYL1 CSGALNACT1 CTSB CUL1 CUX1 CYP51A1 CYP7B1 CYREN CYRIB DAB2 DAP DBF4 DBR1 DCAF10 DCAF12 DCSTAMP DCTN6 DECR1 DEFA4 DEFB1 DENND4C DEPTOR DGKG DGKH DHX36 DIPK1B DIPK2A DLC1 DLD DLX6 DMRT1 DMTF1 DMTN DNAAF11 DNAH11 DNAJB5 DNAJB6 DNAJC2 DNAJC21 DNAJC30 DNAJC5B DNLZ DOCK4 DOK2 DRC9 DROSHA DTX2 DUSP4 DVL3 DYNC1I1 DYNC2I1 DZIP1L E2F5 EBAG9 ECE2 ECT2 EEFSEC EFCAB12 EFCC1 EGR3 EHHADH EIF4H EIF5A2 ELAPOR2 ELN ELOVL6 ELP3 EN2 ENHO ENPP2 ENTPD4 ENTPD8 EPHA1 EPHB1 EPHB3 EPHB4 EPHB6 EPHX2 EPPK1 ERLIN2 ERMP1 ESCO2 ESRP1 ESYT3 ETV5 EXD3 EXOC3 EXOC4 EXOSC3 EXT1 EXTL3 EYA1 EZH2 FAIM FAM110B FAM131A FAM131B FAM133B FAM135B FAM167A FAM185A FAM3C FAM86B1 FAM86B2 FANCG FARP1 FASTK FASTKD3 FBXL13 FBXL6 FBXO10 FBXO24 FBXO25 FBXO32 FBXO4 FBXO43 FBXW5 FDFT1 FGF17 FGL2 FHIP2B FIS1 FLNC FLT1 FLT3 FNTA FOCAD FOXD4L3 FOXH1 FOXL2 FOXP2 FRY FSBP FUT7 FXN FYB1 FYTTD1 FZD1 FZD3 FZD6 FZD9 GADD45G GAL3ST4 GALT GARIN1A GAS1 GATA2 GATAD1 GCC1 GCNT1 GFRA2 GFUS GGH GIGYF1 GIMAP1 GIMAP2 GIMAP4 GIMAP5 GIMAP8 GINS4 GJA3 GJC3 GK5 GLI3 GLIPR2 GMPS GNA14 GNAI1 GNAQ GNB2 GNG11 GOLGA7 GOLIM4 GOLM1 GOLPH3 GP9 GPAA1 GPC2 GPC5 GPR160 GPT GRB10 GRHPR GRIN1 GRINA GSAP GSR GSTK1 GTF2I GTF2IRD1 GTF2IRD2 GTF2IRD2B GTPBP10 GYG1 HAUS6 HES1 HEY1 HGSNAT HILPDA HINT2 HIP1 HMGCS1 HNF4G HOOK3 HR HSPH1 IDNK IFRD1 IFT56 IFT80 IFT88 IGF2BP2 IGSF10 IL12A IL17D IL20RB IL7R IMMP2L IMPA1 IMPDH1 IQUB ISCA1 ISY1 JAK2 JPH1 JRK KANK1 KAT6A KCNH2 KCNK9 KCNQ3 KCP KHDRBS3 KIAA1549 KIF13B KIF24 KL KLF10 KLF9 KLHDC10 KLHL6 KLHL9 KLRG2 KMT2E KPNA4 KRABD3 KRIT1 KY LACTB2 LAMB1 LAMP3 LAPTM4B LAT2 LCN12 LEKR1 LEPROTL1 LETM2 LIMK1 LMBR1 LMBRD2 LMTK2 LONRF1 LOXL2 LPCAT1 LPL LPP LRATD2 LRCH3 LRGUK LRRC14 LRRC17 LRRC26 LRRC31 LRRC34 LRRCC1 LRRD1 LRWD1 LSMEM1 LUC7L2 LY6K LY96 LYN LYPLA1 LZTS1 MAFA MAGEF1 MAGI2 MAMDC4 MAP3K13 MAP4 MAP6D1 MARCHF6 MATN2 MB21D2 MBD4 MBLAC1 MBNL1 MCF2L2 MCM2 MCM7 MCMDC2 MDH2 MED10 MED12L MED30 METTL2B MFHAS1 MFN1 MFSD1 MGAM MGLL MISO1 MKLN1 MKRN1 MLF1 MLLT3 MLXIPL MNX1 MOB3B MOGAT3 MPHOSPH8 MRAS MRPL13 MRPL36 MRPS28 MRPS33 MSC MSL2 MSMP MSR1 MSRA MTAP MTBP MTDH MTMR12 MTMR7 MTRR MTSS1 MTUS1 MTUS2 MUC12 MYC MYNN MYO10 MYORG N4BP2L2 NAA35 NAALADL2 NACC2 NAMPT NAPEPLD NAT1 NCALD NCEH1 NCF1 NCK1 NCOA2 NDRG1 NDUFA5 NDUFB2 NDUFB5 NDUFB9 NFIB NFX1 NIPAL2 NIPBL NKX3-1 NME9 NMNAT3 NMRK1 NNT NOL6 NOM1 NOS3 NOTCH1 NOXA1 NPDC1 NPM2 NPR2 NPR3 NRARP NRCAM NRG1 NSMF NSUN2 NSUN5 NUGGC NUP155 NUP205 NYAP1 OPLAH OR2AE1 ORAI2 ORC5 OSMR OSR2 OTULINL OXCT1 OXR1 P2RY1 P2RY13 PABIR1 PALLD PAN3 PARL PARP12 PAXIP1 PCOLCE PCOLCE2 PCSK5 PDCD10 PDCD1LG2 PDCD6 PDE4D PDE7A PDGFRL PDIA4 PDK4 PDP1 PDS5B PDZD2 PEBP4 PENK PEX1 PEX2 PEX5L PFN2 PHC3 PHF20L1 PHTF2 PHYHIP PI15 PIERCE1 PIGX PILRA PIP4P2 PIP5K1B PIWIL2 PLAA PLAG1 PLAT PLCH1 PLEC PLEKHA2 PLEKHF2 PLGRKT PLIN2 PLOD2 PLS1 PLXNA1 PLXNA4 PLXND1 PMPCB PNOC PNPLA7 PODXL PODXL2 POFUT3 POLB POLR1E POLR2J POLR2J2 POM121 POM121C PON2 POP1 POR POT1 PPP1R2 PPP1R26 PPP1R3B PRKAA1 PRKAG2 PRKAR2B PRLR PRRT4 PRUNE2 PSAT1 PSCA PSMC2 PTGDS PTGER4 PTPN12 PTPRN2 PTX3 PURG PUS7 QNG1 RAB11FIP1 RAB2A RAB6B RAB7A RAD1 RAD21 RAI14 RANBP3L RANBP6 RAP2B RARRES1 RASA2 RASA4 RASA4B RASEF RASL11A RBM28 RBM33 RBM48 RBPMS RCL1 RDH10 RELN REPIN1 RFC2 RFX3 RGP1 RGS20 RHBDD2 RHEB RHO RHOBTB2 RHPN1 RICTOR RIMOC1 RIMS2 RINT1 RMDN1 RNF122 RNF139 RNF168 RNF170 RNF208 RNF38 RNF7 ROPN1L ROR2 RORB RPL21 RPL39L RPL7 RPN1 RPS6 RRAGA RRS1 RSBN1L RSPO2 RSRC1 RTP4 RUSC2 RXFP2 S1PR3 SACK1A SAMD9 SAMD9L SAP18 SCHIP1 SCRN1 SDC2 SDHA SEC62 SEMA3C SENP2 SERPINE1 SERPINI1 SERPINI2 SH2D4A SHB SHH SHOX2 SIAH2 SKIL SKP2 SLA SLC12A7 SLC12A9 SLC1A3 SLC25A13 SLC25A36 SLC25A37 SLC25A40 SLC25A51 SLC26A1 SLC26A4 SLC33A1 SLC33A2 SLC35B4 SLC37A3 SLC39A14 SLC46A3 SLC4A2 SLC51A SLC52A2 SLC7A2 SLC9A3 SLC9A9 SMARCA2 SMIM19 SMKR1 SMURF1 SNAPC3 SND1 SNTB1 SORBS3 SPACDR SPAG1 SPATA6L SPATC1 SPEF2 SPMIP6 SPSB4 SQLE SRD5A1 SRI SRPK2 SRRM3 SSBP1 SSR3 ST18 ST6GAL1 STAG3 STAR STARD13 STEAP1 STEAP4 STX1A STYXL1 SUB1 SUCNR1 SVOPL SYK SYPL1 TACC1 TARS1 TAS2R4 TAS2R5 TAS2R60 TBL2 TCEA1 TCF24 TENT4A TERF1 TESK1 TEX15 TF TFR2 TG TLE1 TLN1 TM4SF1 TM4SF19 TMCC1 TMEM120A TMEM130 TMEM139 TMEM140 TMEM141 TMEM168 TMEM176A TMEM176B TMEM209 TMEM243 TMEM60 TMEM64 TMEM65 TMEM67 TMEM71 TMEM74 TMEM8B TMUB1 TNFRSF10A TNFRSF10B TNFRSF10C TNFRSF10D TNFSF10 TNIK TNK2 TNPO3 TOMM5 TOP1MT TOPBP1 TOR4A TOX TP53INP1 TP63 TPD52 TPK1 TPM2 TPPP TPRG1 TPRN TPTE2 TRA2B TRAM1 TRAPPC9 TRIB1 TRIM35 TRIM59 TRIO TRIP6 TRIQK TRPC1 TRPS1 TRPV6 TSNARE1 TSPAN12 TSPAN33 TSPYL5 TTC33 TTC39B TUBB4B TYRP1 TYW1B U2SURP UBAC1 UBE2H UBE2W UBE3C UBN2 UBQLN1 UBXN2B UBXN7 UGT3A2 UHRF2 UNC13B USPL1 UTP23 VCP VEPH1 VLDLR VPS13A VPS13B VPS37D VPS8 VXN WDR49 WDR70 WDR86 WRN XKR5 XRCC2 XRN1 XXYLT1 YWHAG YWHAZ ZAN ZAR1L ZBTB10 ZBTB35 ZBTB38 ZBTB5 ZC2HC1A ZC3HAV1L ZC3HC1 ZCCHC7 ZCWPW1 ZDHHC19 ZDHHC2 ZDHHC20 ZDHHC21 ZFR ZIC2 ZKSCAN1 ZMAT3 ZNF212 ZNF277 ZNF282 ZNF34 ZNF394 ZNF395 ZNF398 ZNF425 ZNF572 ZNF596 ZNF622 ZNF655 ZNF696 ZNF7 ZNF703 ZNF704 ZNF746 ZNF775 ZNF777 ZNF783 ZNF786 ZNF789 ZNF800 ZNG1C ZNG1F ZNHIT1 ZP3 ZSCAN21
